Paper: PMC13012111
Source: Rummagene, which extracts columns of genes from supplementary tables. Genes are given as human symbols even where the study used another organism, and not in the table's order.

Column: pnas.2519870123.sapp.pdf-4-Unnamed_4
Genes (10): C12orf57, C2, C3, C4A, C5, C6, C7, C9, PLAC8, SUPT20H
